Paper: PMC9271623
Source: Rummagene, which extracts columns of genes from supplementary tables. Genes are given as human symbols even where the study used another organism, and not in the table's order.

Column: Data_Sheet_2.XLSX-Sheet1-ENSEMBL; Data_Sheet_2.XLSX-Sheet1-SYMBOL
Caption: Click here for additional data file
Genes (98): ACCS, ADGRA2, ALDH3A1, ANLN, APBB1IP, BST1, CABP7, CAMK1G, CASR, CD207, CD74, CD84, CDC20, CDK6, CHI3L2, CNFN, CP, CPZ, CREB3L3, CYBA, CYP26B1, CYTH4, CYTIP, DDX43, DHRS2, DHX58, ETV7, FOLH1, FXYD5, FYB1, GGT5, GIMAP2, GMIP, GPC4, HAMP, HCK, HGFAC, HSD17B2, HSD17B6, ID3, IFI35, IFIH1, IGFBP2, IL10RA, ITGA8, KCNIP3, KDELR3, LRP2, LTF, MAOB, MOXD1, MPL, MS4A6A, MT3, MUC5B, NCF2, NCF4, NEFH, NGFR, NID2, NMRK2, NPVF, OLFML3, PABPC1L, PARP12, PDGFB, PDYN, PLEK, PLEKHA4, PPP1R3C, PRDM6, PROCR, PRSS3, PRSS33, PRX, PVALB, RBM3, SEMA3B, SIRAL2, SLC1A5, SPI1, STAT1, STEAP3, SUSD2, TFCP2L1, TGFBI, TMEM97, TNNT1, TRAF4, TREM2, TRIM6, TYMP, TYROBP, UNC93B1, VTN, WNT8B, ZC3HAV1, ZIC2
